Paper: PMC9329363
Source: Rummagene, which extracts columns of genes from supplementary tables. Genes are given as human symbols even where the study used another organism, and not in the table's order.

Column: 41419_2022_5099_MOESM6_ESM.docx-0-Antibody
Caption: previously described [7]. The antibodies in this study are shown in the Supplementary Table **1**  Table S1
Genes (6): ARHGEF2 EDN1 PECAM1 CD34 HSPA5 ZNF263

Column: 41419_2022_5099_MOESM7_ESM.docx-0-Gene
Caption: Master Mix (Vazyme, Nanjing, China). The primer sequences are shown in the Supplementary Table **2**  Table S2
Genes (8): NMNAT2 ZNF263 EDN1 HSPA5 CREB5 HKDC1 TRIB3 ARHGEF2
